Paper: PMC9056855
Gene lists read by software from the paper's tables and supplementary files (Rummagene). Names were converted to human gene symbols, whatever the organism studied; row order is not kept.

Column: RA-010-D0RA06961B.nxml--Enzyme
Caption: 20.66, 2.34 and 2.53 μM for CYP2B6, 2C9, 2C19 and UGT1A1, 1A9, 2B7, respectively (**Table 3**)  Inhibition parameters of bavachinin against several CYP and UGT isozymes (mean ± SD). All experiments were performed in triplicate (n = 3)CYP2B6Non-competitiveMixed-typeCYP2C9CYP2C19UGT1A1UGT1A9UGT2B7
Genes (6): UGT1A3 OSBP2 UGT2B7 UGT1A8 UGT1A1 CDKN2A

Column: RA-010-D0RA06961B.nxml--Isozymes
Genes (6): CYP2B6 UGT1A9 UGT1A1 CYP2C9 CYP2C19 UGT2B7
